Source: Rummagene, which extracts columns of genes from supplementary tables. Genes are given as human symbols even where the study used another organism, and not in the table's order.

Genes (35): LIPA, GALC, HEXB, HADHA, ABCD1, IVD, GCDH, PAH, HMGCL, CPT1A, IDS, ACADVL, ASL, FAH, MMUT, HEXA, SLC22A5, GBA1, MAN2B1, GALT, SMPD1, ASAH1, GUSB, ARSB, HLCS, CPT2, ARG1, GAA, IDUA, ASS1, HYAL1, ACADM, BTD, GLA, SLC25A20
Column: IJNS-08-00020.nxml--Gene_s_Involved

Paper: PMC8951961
